Paper: PMC8136435
Gene lists read by software from the paper's tables and supplementary files (Rummagene). Names were converted to human gene symbols, whatever the organism studied; row order is not kept.

Column: fcell-09-657366.nxml--Gene
Caption: sample under the same conditions, but in the absence of reverse transcriptase. Primer pairs (**Table 3**)  Details of the primer pairs for target and housekeeping genes used in the present studyMAD2L1BUB1BUB3BUB1BMPSNDC80SPC25AURKBAURKCPGK1SRP14
Genes (10): AURKB, AURKC, BUB1, BUB1B, BUB3, MAD2L1, NDC80, PGK1, SPC25, SRP14
